Paper: PMC10266353 (part 4 of 4)
Gene lists read by software from the paper's tables and supplementary files (Rummagene). Names were converted to human gene symbols, whatever the organism studied; row order is not kept.

Column: Table_9.csv--Unnamed_0
Caption: Click here for additional data file
Genes (764): HNRNPDL, SRSF5, IMP3, LACTB, MPV17L, SOD1, DR1, PPP6R2, SERBP1, SRSF9, IL2RG, PTMA, POLR2K, CST3, ZC3H15, IL7R, CAST, MFGE8, RNASET2, ASH1L, TMEM50A, CD2AP, TLE4, SP100, PHACTR2, TNFSF13B, SH3GLB2, NOP53, CYBA, CD96, MRPL2, KLRB1, EIF1, CDK11A, CSTB, CD81, RPS15, FAM111A, SEPTIN2, POLR2J, CMTM3, FAM32A, MAP1LC3B, BEX4, H1-2, RPL4, SBDS, RPS6, PFDN1, FBXO9, RPL10A, PLP2, CASP3, MPG, RPS26, ABCA1, DDT, TRIR, TMBIM4, RAB7A, RNF187, CIRBP, RSL1D1, BIRC6, TBL1XR1, PRNP, STOML2, MAST4, SIGLEC7, LUZP1, MRPL14, AP2B1, SKIL, PTGES3, VPS28, NDUFB11, SPINK2, CD52, RPS4X, INPP1, MT-ND3, HNRNPU, SPSB3, SEPTIN7, SOD2, RAB8B, H2AC20, YPEL3, PGM2L1, ATG3, RPL36, REEP3, ARGLU1, MORF4L1, RPS3A, CSAD, TLK1, EEF1D, HMGN3, CDK9, NUTF2, IFT27, IL4R, FAM89B, SRSF11, TLE1, METTL23, UBE2E3, COTL1, PGGHG, SH3BGRL3, PRDX5, CD2, HSPA5, HSPD1, MRPL57, MT-ND4L, ZBTB25, RPS27, STMP1, EEF1G, IRF1, SHFL, JAML, UPF2, ITGB1, TNFRSF25, RPS13, BASP1, COPZ1, RPL12, NDUFB1, HSPB1, RAP1A, LEPROTL1, NUBP2, KRTCAP2, ALAS1, RPL36AL, RBPJ, RPLP2, UQCRC2, CNPY3, PPP1R14B, KIF3A, NSRP1, RPL30, IL26, ARLN, COPS9, UPF3A, RPL34, PRR5, TIAM1, NFIL3, DYNLL2, CHN1, LY75, DNAJA1, NECAP2, ATRAID, GPX4, GPSM3, ZNF428, ATP6AP2, SRI, ADD3, LST1, PSMB8, EEF1A1, ANP32E, WDR59, MTMR6, FTH1, TUFM, MAML2, PIN1, RBM17, ABCB1, LGALS3, MACF1, NFKBIA, COL6A2, TMIGD2, EIF5A, ACTG1, CYGB, YWHAH, RPS29, TRAPPC5, HLA-C, RPS8, MIER1, SAT1, RPL6, ANXA11, ELF1, RAB14, LUC7L3, KMT2E, ANP32B, CALM1, CRIP1, SON, ITSN2, UXT, RABAC1, LSM14A, RPL39, CALR, NSA2, PLAAT4, JUND, GNAI2, ABCF1, NCBP2, ANKRD36C, RDX, CWF19L2, CDV3, MARCHF3, MT1X, LDHA, CENPC, ARL6IP1, BATF, EIF2S3, MTDH, RPS3, VAMP5, SNRPN, DAD1, TMEM160, RPS12, VPS13A, HUWE1, PYCARD, RPS25, MYC, ACAT2, SP110, FKBP5, EEF1B2, NACA, CDC42, PPP2R5A, SEC11A, C8orf33, ZNF106, FAM162A, PLCG2, GNA15, CCDC71L, JPT1, ROCK1, VAMP8, VDAC1, TMEM14C, APEX1, DBNL, SOCS1, PRP4K, DDX1, PDCD6, FAM204A, RNASEK, RPS21, OST4, NMT1, SCAND1, PAFAH1B1, USP15, IGFLR1, RPL9, CIRSR, TLE5, NENF, SAMD12, CNBP, SRP14, COX8A, BATF3, TMEM219, GABARAP, GOLGA8A, GMFG, TNFSF10, TAF7, HP1BP3, MED4, ZBTB1, SSBP1, RAB37, DAP3, COX5B, TBK1, ARID4B, ITM2B, OFD1, FNBP4, NRIP1, FXYD5, HDGF, S100A11, CAMTA1, TPT1, PCMTD1, SARAF, MIMS2, DSTN, AKT1S1, LGALS1, GIMAP4, GCC2, ISG15, ATOX1, HLA-A, IL32, PBXIP1, B3GALT5, NUFIP2, GPR108, PDAP1, FAU, RPS28, RPL32, KRT86, EIF4G2, YTHDF2, RPL37, BTG1, HLA-F, ORAI3, AMD1, BCL6, RPL26, AQP3, TNFRSF18, CHMP4A, CA2, CD63, PTP4A2, TIPARP, FIS1, MIF, ATP6V1G1, STK17B, SMS, CHURC1, RHOA, CCR7, METTL9, SYF2, NDUFA5, ATP5MK, FAM120A, CDC14A, ABI1, DNPH1, TCEAL8, TRMT112, EIF1AX, PTPN22, RPL15, DDX5, NCOR1, KRT10, SNRNP70, SNX6, PNISR, PCDH9, NOL7, PAIP2, RPS23, RPL5, ELK3, CENPF, CD83, FRG1, TOR1AIP1, AHI1, H1-4, MTIF3, JAK3, LTB, JUN, RPL23, FXR1, RPL10, C21orf91, ARL8B, SMAP2, PDHA1, RBM39, YBX1, YWHAB, BEX2, NT5C2, RPL24, RGS10, PSMD9, FOSB, SPRR2A, COMMD8, NAA20, CYP1B1, BCAS3, LTC4S, ITGA1, RPS10, ALOX5AP, SKAP1, CXXC5, EIF3E, LIMD2, JUNB, LUC7L, SAMD1, RNF213, RPL7, VTI1B, H3-3A, TNFRSF4, DNAJC8, ANKRD12, TNFAIP8, SCN1B, MOB1A, ZC3H8, QTRT1, HNRNPH1, CD22, UBB, EDF1, ATP5ME, RPL19, ADI1, ELAPOR1, NKG7, MGAT4A, GPATCH4, NDUFV3, EVI2B, UQCR11, CDK12, PTMS, CTSD, NIN, SH3KBP1, ZC3H7A, FOS, CD37, CD82, DCTN2, HMGN1, HMGN2, TMED4, TCEA1, LCN2, DDHD1, H2AC6, BTF3, CD3G, RPL7A, YWHAE, SEPHS2, PREPL, MRPL52, IFIT3, TRIP12, EIF4B, EFCAB14, TNIP2, RPL35, KLF6, RPS18, MRPS7, JTB, POLD4, AP1S2, CCNL1, WASHC3, PSENEN, TYROBP, EIF3J, CLIC3, N4BP2L2, HIGD2A, CBLL1, FAAP20, ITGA4, PAK2, TIMM8B, ATP5MG, BAX, S100A9, RPS27A, PEPD, NHP2, ZNHIT1, ATP5F1C, GABARAPL2, COMMD10, ISCU, TMEM230, COMMD6, PEBP1, MAP3K8, ERP29, NDUFB9, IER2, TP53I13, SRRM2, SUMO1, DYNLL1, REV3L, RAN, RUNX3, TMSB4X, YY1, EIF3G, LTA4H, C1QBP, EMP3, RPL36A, PSME1, NPM1, PLPP1, TCF7, FAM107B, BCAS1, GPRIN3, TFRC, INO80D, SELENOS, MED10, WNT5B, GADD45GIP1, CHMP2A, NCOA7, CD74, RPL41, APP, TSR3, HNRNPA0, KMT5A, EIF4A2, APRT, ARAP2, EHBP1L1, DDX21, SPINT2, SPART, FGD3, ACAA1, KTN1, MYL6, DPP7, ZMAT2, RPL22L1, ANAPC16, SAMD9, CD300LF, ELOB, CDKN2D, OSTM1, ETS1, LAYN, TMEM123, RPS24, MRPS6, DYNLRB1, CEP135, TMEM256, GRB2, RBM23, MAF1, SSB, SCT, NDUFA3, DDX17, BBLN, SEC62, MAF, BCL7C, RPS2, JAK1, TMEM243, PPIA, CHD3, NDUFS8, RPL22, RALBP1, ARL14EP, ATF4, PJA2, MRPL51, SLC43A2, S100A6, RPL18A, DUSP4, BAD, PPP1R9A, RBBP4, CXCR4, CCNI, CCL1, SENP6, SMAP1, PHTF2, IFT20, SPOCK2, SYNRG, TLN1, RPL11, ATP6V0B, CREM, UFC1, SPRY1, SERTAD2, PAK1, ARF6, ECHS1, GNG4, RPL35A, DDX18, CEBPD, WDR43, RPL13, DUSP12, RPL27, B2M, ITM2A, EIPR1, TMBIM6, TSPAN33, GSTK1, CSNK1A1, TPM3, TCF4, ANXA7, SQSTM1, AFF3, ATP6V0E1, CYTH1, ATXN7L3B, REXO2, TMA7, CCL5, MT-ND5, ORMDL1, ARHGAP10, CPNE7, RPL7L1, PKM, SHOC2, B4GALT1, COX17, STARD4, PRDX2, RERE, PSMC5, RAB3GAP2, NAA38, STRAP, MAN1A1, SRRM1, TMEM107, DAAM1, CSF2RB, RPS7, HLA-E, TSSC4, SOS1, CTSH, SSBP4, PDCD4, SKP1, R3HDM2, VPS25, COX4I1, RPL29, PNRC1, PWWP3A, RPL3, ECEL1, IL27RA, SET, MBNL1, CFDP1, ATP5MC2, IGFBP4, IL23R, HSP90AB1, ATP5F1E, EIF2S2, TRIAP1, TSPO, DAP, H3-3B, PRDX1, CDC50A, LIF, RSRP1, MICOS10, RACK1, MRPS24, GZMA, RPL38, FBXO34, XRRA1, AKAP17A, DBF4, ZNRF1, NME3, ATP5MC3, C1orf122, COMT, IK, ST13, ATF5, IMPA1, CIB1, LAPTM4A, MGAT4B, TMPO, SLTM, RPS15A, GTF2I, CALM2, RWDD1, NCOR2, BCL3, TRADD, BAZ2B, SF1, AHR, IL4I1, RPL21, ATRX, VWA5A, KRT81, VPS36, S100A8, H1-3, REXO4, EIF6, HNRNPM, PSMC3, EPC1, SUDS3, NGLY1, RNFT1, S100P, ERP44, CDC42SE1, HLA-B, HTRA2, GSPT1, ERBIN, CD38, OTUD5, NSD1, ARL6IP5
